Paper: PMC11483421
Source: Rummagene, which extracts columns of genes from supplementary tables. Genes are given as human symbols even where the study used another organism, and not in the table's order.

Column: tcr-13-09-5003-supplementary.pdf-0-Supplementary
Genes (6): HNF4A, NFIC, PPARG, RUNX1, STAT3, YY1
